Paper: PMC8665582
Source: Rummagene, which extracts columns of genes from supplementary tables. Genes are given as human symbols even where the study used another organism, and not in the table's order.

Column: 12943_2021_Article_1461.nxml--Regulatory_factors
Caption: lysosomes and is widely found in both normal cells and malignant tumor cells [71, 7**2**]  Regulatory factors regulating autophagy and tumor behaviorsTRPM3TRIM59POXCK1αIFN-γHOTAIRCTAmiR-93miR-18a*miR-4802FXYD6IRF1HMGB1
Genes (7): FXYD6 HMGB1 IRF1 PCYT1A PRODH TRIM59 TRPM3
